Paper: PMC4478388
Source: Rummagene, which extracts columns of genes from supplementary tables. Genes are given as human symbols even where the study used another organism, and not in the table's order.

Column: fncel-09-00237.nxml--Unnamed_0
Caption: hippocampal and cortical neurons cultured in vitro (Albrecht et al., 2000; Malik et al., 201**3**)  Cellular specificity of CCN protein expression in selected regions of the CNS according to the Human Protein AtlasCCN1CCN2CCN3CCN4CCN5CCN6
Genes (6): CCN3 CCN5 CCN1 CCN6 CCN2 CCN4
